Gene lists read by software from the paper's tables and supplementary files (Rummagene). Names were converted to human gene symbols, whatever the organism studied; row order is not kept.

Genes (291): ABCC3, AFG2A, AKR1B15, ANGPTL4, ANLN, ANXA6, ARHGAP11A, ARHGAP11B, ARRDC4, ASPM, ATAD2, ATAD5, AURKA, AURKB, B3GALT1, BID, BIRC5, BMP1, BMPER, BORA, BRCA1, BUB1, C1R, C1S, C3, CADPS, CCDC15, CCDC18, CCN4, CCNB1, CCNB2, CDC20, CDC25C, CDCA2, CDCA3, CDCA7, CDCA8, CDKN3, CENPA, CENPE, CENPF, CENPI, CENPK, CENPN, CENPO, CENPW, CEP128, CEP152, CEP55, CFI, CHI3L1, CHI3L2, CHURC1, CIP2A, CIT, CKAP2, CKS1B, CKS2, CLIP3, CLSTN1, CLU, CNTF, COL1A2, CPA4, CPAP, CPQ, CRY1, CTSO, DBF4, DBF4B, DDIAS, DDX39A, DENND6A, DEPDC1, DGKH, DIAPH1, DIAPH3, DLGAP5, DNAAF19, DPP4, ECT2, ELAPOR1, ENPP5, EPHA3, EZH2, EZR, FAIM2, FAM20C, FANCA, FANCB, FANCD2, FANCI, FBXO43, FEN1, FLVCR2, FN1, FOXM1, GABRA2, GAS2L3, GBP2, GEN1, GINS4, GPSM2, GRIA3, GTSE1, GXYLT2, H2AC21, H2AC4, H3C11, H3C12, H3C13, H3C2, H4C13, H4C4, HASPIN, HELLS, HEXIM1, HJURP, HMGB3, HMMR, HTR2A, IDH1, IFITM2, IFITM3, INCENP, INKA2, ITGA11, ITPR1, KCNE4, KIAA1549L, KIF11, KIF14, KIF15, KIF18A, KIF18B, KIF20A, KIF20B, KIF22, KIF23, KIF2C, KIF4A, KIFC1, KLRC2, KLRC3, KNL1, KNSTRN, KNTC1, KPNA2, LAMA4, LAMB2, LGALS3BP, LIN7C, LMNB1, LMNB2, LOXL1, LOXL3, MAGED1, MAGED2, MAP2, MAP3K3, MAPK10, MCM2, MCM3, MCM5, MCM6, MCM7, MCM8, MELK, MFAP4, MGP, MILR1, MIS18A, MIS18BP1, MKI67, MND1, MTFR2, MYBL2, MYL9, NCAPD2, NCAPG, NCAPH, NDC1, NDC80, NEIL3, NEK2, NSD2, NUF2, NUSAP1, OGFRL1, OS9, OTUD4, PAK6, PAMR1, PARPBP, PBK, PBX3, PCDHGA10, PCDHGC5, PCLAF, PDIA5, PLBD2, PLK1, PLK4, PLXDC1, PLXNB2, PM20D2, POLA1, POLE, POLQ, PPARGC1A, PRC1, PROS1, PRR11, PRR5L, PRSS23, PTBP1, PTBP3, PTTG1, RAB3D, RACGAP1, RAD18, RASEF, RECK, RFC3, RFC4, RFC5, RFWD3, RIMS3, RNASEH2A, RNF112, RRAGA, RRAS, RSKR, RSPO3, SACK1D, SAMD9L, SASS6, SBNO1, SERPINH1, SERTAD2, SGO1, SKA1, SKA2, SKA3, SLC25A32, SLC35B4, SLC7A5, SLC9A9, SMC1A, SMC4, SNAP25, SNRNP27, SNX5, SPRY3, SRPK1, SSBP2, STIL, STMN1, SVIL, SYNE2, SYTL2, TCF19, TDO2, TFAM, TGFA, TGFB2, TGFB3, TGM2, TICRR, TIMP4, TMEM255A, TMEM87B, TMPO, TNFRSF11B, TNFRSF21, TNFSF14, TOP2A, TOPBP1, TPCN1, TPX2, TRIB2, TSHZ2, TTK, TYMS, UBE2C, USP1, USP12, WDR62, WDR76, ZWILCH, ZWINT
Column: NIHMS1535503-supplement-3.xlsx-SAT1_2_0x-SAT1_2_0x_genes
Caption: the SAT1 genes (≥2 change) were identified to have FOXM1 binding (Figure 3E, and **Supplementary Table 2**)

Genes (249): AIMP2, ANP32E, AP1G1, APOLD1, ARF6, ARHGAP11A, ARHGAP11B, ARHGAP24, ARL4A, ARL6IP1, ASPH, ASPM, ASXL1, ATAD2, ATF7IP, AURKA, AURKB, BAALC, BRIP1, BTN2A1, CACUL1, CALM2, CCDC85C, CCNA2, CCNB1, CCNB2, CCNF, CCNG2, CDC20, CDC25B, CDCA2, CDCA8, CDK1, CDK19, CDKN2D, CDKN3, CENPA, CENPF, CEP192, CEP55, CFAP161, CFAP46, CHEK2, CIT, CKAP2, CKAP2L, CKAP5, CNIH4, CNOT1, CNTRL, COL22A1, COX8A, CPPED1, DCLRE1C, DEPDC1, DEPDC1B, DHRS7B, DLGAP5, DNAJB14, DTYMK, DYNLL1, DYNLL2, DZIP3, ECT2, EIF2AK3, EIF3B, ELMO1, EMC9, ENC1, ESPL1, FAM110A, FAM111A, FAM53C, FBXL20, FBXO5, FKBP2, FLRT2, FNBP4, FSTL1, FZR1, GAS2L3, GBA1, GNA12, GPSM2, GRK6, GTF3C5, H1-10, H2AC11, H2AX, H2AZ1, HJURP, HMGB2, HMMR, HNRNPA2B1, HP1BP3, HSPA13, HYLS1, IER5L, INCENP, IP6K2, JPT1, KBTBD2, KDM4A, KIF11, KIF14, KIF18A, KIF18B, KIF20A, KIF20B, KIF23, KIF24, KIF2C, KIFC1, KLHDC4, KNSTRN, KPNA2, KPNB1, KRAS, LBR, LGALS1, LGALS3, LMNB1, LMNB2, LSM5, MAD2L1BP, MAFB, MAFK, MED27, MEDAG, METTL13, METTL15, MIDEAS, MIS18BP1, MKI67, MTCL2, MTMR14, MXD3, MZT1, NAV2, NCAPD2, NCAPH, NEK2, NEURL1B, NFYB, NLGN1, NUCKS1, NUF2, NUP98, NUSAP1, ODF2, OSER1, PAK4, PARPBP, PCNT, PDK2, PGP, PHF19, PI4K2A, PIF1, PIM1, PIM3, PIMREG, PKD1, PLA2G15, PLK1, POLG, PPM1B, PPP1R10, PRC1, PTGR3, PTMS, PTPRJ, PTTG1, PXDNL, QSER1, RAB8A, RACGAP1, RAP2A, RBBP5, RCCD1, REEP4, RFWD3, RHOQ, RND1, RNF26, RNFT2, RRM2, SACK1D, SCLT1, SEMA4B, SETD6, SF3B3, SFPQ, SGO1, SKA2, SMAD3, SMAD6, SNIP1, SNTB1, SNX5, SPAG5, SPC25, SPTB, SRSF5, SS18, STK11, STK17A, STK17B, SUN2, SVIL, TACO1, TAF5, TAF8, TATDN1, TGIF1, TIPE1, TMBIM6, TMEM129, TMPO, TNK2, TOP2A, TPX2, TRIM59, TROAP, TSPYL2, TTF2, TTK, TUBA1C, TUBB2A, TUBB4B, TXNIP, UBALD2, UBE2C, UBE2S, UBXN11, UCP2, USP13, USP19, WARS2, WBP1, WDPCP, WEE1, ZBTB5, ZMYND8, ZNF165, ZNF19, ZNF507, ZNF529, ZNF785
Column: NIHMS1535503-supplement-3.xlsx-SAT1_2_0x-FOXM1_genes
Caption: the SAT1 genes (≥2 change) were identified to have FOXM1 binding (Figure 3E, and **Supplementary Table 2**)

Genes (2133): AADACL3, AATF, ABCA5, ABCB1, ABCC3, ABCC8, ABCC9, ABCG4, ABHD1, ABHD16B, ABLIM2, ABT1, ACADL, ACE, ACOT12, ACOT9, ACOXL, ACP7, ACSL1, ACSM4, ACSS3, ACTG1, ACY3, ADAM11, ADAM23, ADAM30, ADAM33, ADAMTS1, ADAMTS15, ADAMTS16, ADAMTS2, ADAMTSL3, ADAMTSL5, ADAP1, ADAP2, ADCY1, ADCY4, ADCY8, ADCYAP1, ADGRA2, ADGRB1, ADGRD1, ADGRD2, ADGRF1, ADGRF5, ADGRG5, ADGRG7, ADGRL2, ADGRV1, ADRA1A, ADRA1D, ADRA2A, ADRA2C, ADRB3, AFDN, AFP, AGAP2, AHNAK, AHNAK2, AHRR, AHSP, AIFM3, AIM2, AK4, AK8, AKAIN1, ALDH1A2, ALDH1A3, ALDH3B2, ALKAL1, ALOX12B, ALOX15, ALOX5, ALOXE3, ALPK1, ALX4, AMBP, AMER3, AMN, AMPD3, ANK1, ANK2, ANK3, ANKLE1, ANKRD18A, ANKRD24, ANKRD30BL, ANKRD34B, ANKRD34C, ANKRD60, ANKRD63, ANKRD66, ANO1, ANO2, ANO4, ANO9, AOC1, APOB, APOL6, APP, AQP3, ARF3, ARHGAP29, ARHGAP30, ARHGAP40, ARHGAP45, ARHGAP8, ARHGAP9, ARHGEF1, ARHGEF10, ARHGEF15, ARHGEF25, ARHGEF4, ARID3C, ARMC3, ARNT2, ARRB1, ARSJ, ARVCF, ASB10, ASCL1, ASCL2, ASCL4, ASIC2, ASS1, ASTL, ASTN2, ATAD2B, ATF3, ATF7IP2, ATG2A, ATOH1, ATP10A, ATP1A3, ATP23, ATP2A3, ATP2B2, ATP6V1C2, ATP8A2, ATP8B3, ATP8B4, AUTS2, AVIL, AVL9, AVPR1A, AXIN2, B2M, B3GALNT1, B3GAT2, B3GNT3, B3GNT4, B3GNT6, B4GALNT1, B4GALNT2, BAGE5, BAIAP3, BARHL1, BARHL2, BARX1, BARX2, BATF3, BCAN, BCL11A, BCL2L11, BDNF, BEAN1, BEND4, BET1L, BHLHE22, BHLHE23, BICDL2, BIRC3, BLK, BMAL2, BMP1, BMP3, BMP6, BMP8A, BNC1, BOLL, BPTF, BRD2, BRD3, BRINP1, BRMS1L, BSND, BSPRY, BSX, BTBD9, BTG4, BTN1A1, BTNL2, BTNL9, BUB3, C11orf87, C14orf39, C16orf78, C17orf67, C1QC, C1QL2, C1QTNF12, C1QTNF8, C1S, C1orf115, C1orf141, C1orf56, C21orf140, C2CD4C, C2CD4D, C2orf72, C3, C3orf70, C3orf80, C6orf132, C7orf57, CA4, CA7, CABLES2, CABP1, CABP4, CACNA1B, CACNA1C, CACNA1D, CACNA1G, CACNA1H, CACNA2D2, CACNA2D3, CACNA2D4, CACNG1, CACNG6, CACNG7, CAGE1, CALB1, CALCA, CALCB, CALCR, CALN1, CALY, CAMK2B, CAMSAP3, CAMTA1, CAPZA3, CARD10, CARMIL1, CARMIL2, CARTPT, CASP4, CBLN1, CBLN4, CBX2, CBX4, CBX8, CCBE1, CCDC102A, CCDC154, CCDC183, CCDC3, CCDC33, CCDC63, CCDC66, CCDC73, CCDC78, CCK, CCL17, CCM2L, CCND2, CCNF, CCNG2, CCNO, CCR7, CCSER1, CCT3, CCZ1B, CD151, CD200R1L, CD248, CD300LB, CD300LF, CD4, CD58, CD6, CD70, CD8A, CDC20B, CDC37, CDC42BPG, CDC42EP1, CDC50B, CDCA7, CDH15, CDH16, CDH22, CDH23, CDH4, CDH7, CDH8, CDHR1, CDK4, CDK5R2, CDK6, CDKN1A, CDKN2A, CDS1, CDX2, CEACAM5, CEACAM7, CEBPA, CEBPD, CELF3, CELF5, CELSR1, CEMIP, CEMIP2, CEP290, CFAP276, CFAP65, CFAP73, CFAP77, CFAP92, CFD, CGNL1, CGREF1, CH25H, CHAT, CHCHD10, CHCHD7, CHL1, CHN2, CHODL, CHRDL2, CHRM1, CHRM3, CHRM4, CHRNA2, CHRNA3, CHRND, CHST1, CHST13, CHST6, CHST8, CHTF18, CIB4, CIITA, CILP2, CIMAP1A, CIMIP2A, CIMIP2C, CIMIP4, CLDN14, CLDN3, CLDN7, CLEC14A, CLEC2L, CLEC4G, CLEC6A, CLIC5, CLMB, CLMP, CLPSL1, CLYBL, CNGB1, CNIH3, CNMD, CNN1, CNNM1, CNPY1, CNTN2, CNTN5, COL12A1, COL15A1, COL18A1, COL23A1, COL25A1, COL27A1, COL2A1, COL4A3, COL4A4, COL5A1, COL5A3, COL8A2, COLGALT2, COMP, COPZ2, CORO2A, COX19, COX7A2, COXFA4L2, CPA1, CPEB1, CPLX2, CPN2, CPNE4, CPNE7, CPVL, CPXM1, CPZ, CR1, CR2, CRABP1, CRACDL, CRACR2A, CRACR2B, CRB3, CREG1, CREG2, CRH, CRHBP, CRHR1, CRHR2, CRLF1, CRYBA2, CRYM, CSMD1, CSMD3, CST6, CTAG2, CTDSP2, CTSW, CTU1, CXCL1, CXCL14, CXCL3, CXCL8, CXCR2, CYGB, CYP24A1, CYP26A1, CYP26B1, CYP27B1, CYP2E1, CYP2S1, CYP39A1, CYP4F11, CYP4F22, CYRIA, CYRIB, DAAM2, DAB1, DACH1, DAGLA, DAPK1, DAW1, DBH, DBX1, DBX2, DCANP1, DCC, DCDC2, DCDC2C, DCHS1, DCHS2, DCPS, DCTN2, DDAH1, DDC, DDIT3, DDX1, DEFA4, DEFB1, DEFB135, DEFB136, DEGS2, DEK, DENND1C, DEUP1, DGAT2, DGKG, DGKZ, DHH, DIO3, DIRAS1, DKK2, DLGAP2, DLGAP3, DLK2, DLL4, DLX1, DLX2, DLX3, DLX4, DLX5, DLX6, DMKN, DMRT1, DMRT2, DMRT3, DMRTA2, DNAH11, DNAH14, DNAH8, DNAI3, DNAJC22, DNASE2, DOC2B, DOCK5, DOCK9, DPCD, DPEP1, DPH1, DRAXIN, DRC5, DRD1, DRD2, DRGX, DROSHA, DSCAML1, DSP, DSPP, DTNBP1, DTX1, DTX3, DUOX1, DUOX2, DUOXA1, DUOXA2, DUSP15, DUSP2, DUSP22, DUSP4, DUSP5, DVL1, DYDC1, DYDC2, DYNC2H1, DYNLT5, DYSF, EBF1, EBF2, EBF3, EBNA1BP2, ECEL1, ECSCR, EDN1, EEF1AKMT3, EFCC1, EFEMP2, EFNA3, EFNA5, EFNB3, EGFL7, EGFLAM, EGFR, EGR3, EGR4, EHBP1, EIF2B5, EIF4E1B, ELAPOR1, ELOVL2, ELOVL3, ELOVL7, EMILIN2, EMILIN3, EMX1, EMX2, EN1, EN2, ENDOV, ENPP4, ENTPD8, EOMES, EPCAM, EPHA10, EPHA4, EPHA7, EPHA8, EPO, EPOR, EPS8L1, ERBB2, ERBB3, ERCC1, EREG, ERG, ERICH1, ERICH3, ERICH5, ESAM, ESPN, ESR1, ESRP1, ESS2, ESYT3, ETNK2, ETNPPL, EVC, EVC2, EVX1, EVX2, EYA2, EYA4, F12, F13A1, FA2H, FAAP20, FADS6, FAM110C, FAM110D, FAM149A, FAM162B, FAM163A, FAM174B, FAM20A, FAM241B, FAM43A, FAM43B, FAM53A, FAM78A, FAM81A, FARS2, FAT1, FBN3, FBXL16, FBXO27, FCGBP, FCMR, FCN1, FCN2, FEV, FEZ2, FEZF1, FEZF2, FFAR4, FGD5, FGF13, FGF19, FGF21, FGF23, FGF3, FGF4, FGF5, FGF6, FGF8, FGFBP1, FGFR3, FGFRL1, FGR, FH, FHL2, FIBCD1, FIP1L1, FIRRM, FKBP9, FLI1, FLOT1, FLT1, FLT3, FLT4, FMNL1, FNDC1, FNDC5, FOS, FOSB, FOSL1, FOXA1, FOXA2, FOXB1, FOXB2, FOXC1, FOXC2, FOXD1, FOXD2, FOXD3, FOXE1, FOXE3, FOXF1, FOXI2, FOXL1, FOXL2, FOXL2NB, FOXN4, FOXP2, FOXQ1, FOXS1, FRAS1, FREM3, FRMD1, FRMD3, FRRS1L, FSD1L, FSTL3, FUT2, FUT4, FUT9, FXYD6, FXYD6-FXYD2, FZD10, FZD2, FZD7, GABBR1, GABBR2, GABRA2, GABRA4, GABRA5, GABRB1, GABRB3, GABRG3, GAD2, GAL, GAL3ST1, GALNT12, GALNT13, GALNT16, GALNT17, GALNT9, GALR2, GARIN4, GARNL3, GAS7, GATA2, GATA3, GATA4, GATA5, GATA6, GBX1, GBX2, GCGR, GCK, GDA, GDAP1, GDF6, GDF7, GDPD5, GEN1, GFI1, GFRA2, GFRA3, GFRA4, GFY, GGACT, GHSR, GJB2, GJB3, GJB6, GJD2, GJD3, GLB1L3, GLI1, GLI3, GLIS1, GLP1R, GMDS, GNA15, GNAL, GNAS, GNG13, GNMT, GOSR2, GPR101, GPR12, GPR139, GPR150, GPR152, GPR153, GPR160, GPR176, GPR20, GPR26, GPR37, GPR37L1, GPR4, GPR55, GPR6, GPR68, GPR78, GPR83, GPR88, GPRIN2, GPT2, GPX6, GRB7, GREM1, GRID1, GRID2IP, GRIK3, GRIN1, GRIN2A, GRIN2C, GRIN2D, GRIN3A, GRIN3B, GRK1, GRK6, GRM4, GRM6, GRM8, GRP, GSC2, GSG1L, GSX1, GSX2, GUCY2D, GXYLT2, H1-3, H1-7, H2AC1, H2BC1, H3C6, HAAO, HAGHL, HAND1, HAND2, HAPLN4, HAS3, HBA1, HBA2, HBE1, HBG2, HBM, HBQ1, HCFC1R1, HCN2, HCN4, HCRTR1, HECW1, HELT, HEPACAM2, HERC5, HES2, HES3, HES7, HFE, HHEX, HIGD1B, HLA-DMB, HLA-DOB, HLA-DPA1, HLA-DPB1, HLA-DQA2, HLA-DRA, HMCN2, HMGA2, HMX1, HMX2, HMX3, HNF1B, HNF4A, HNRNPA1L2, HOATZ, HOOK2, HOPX, HORMAD2, HOXA1, HOXA10, HOXA11, HOXA13, HOXA2, HOXA3, HOXA4, HOXA5, HOXA6, HOXA7, HOXA9, HOXB1, HOXB13, HOXB2, HOXB3, HOXB4, HOXB5, HOXB6, HOXB7, HOXB8, HOXB9, HOXC10, HOXC11, HOXC12, HOXC13, HOXC4, HOXC5, HOXC6, HOXC8, HOXC9, HOXD1, HOXD10, HOXD11, HOXD12, HOXD13, HOXD8, HOXD9, HPCA, HPGD, HPSE2, HRAS, HRH3, HS3ST2, HS3ST3A1, HS3ST3B1, HS3ST6, HS6ST3, HSD17B12, HSPA1A, HSPA1L, HSPB6, HTR1A, HTR1B, HTR3A, HTR5A, HTR6, HTR7, HTRA3, HYLS1, ICAM4, ICAM5, ICOSLG, IER3, IFNL2, IFT140, IGF2, IGF2BP1, IGF2BP2, IGF2BP3, IGFBP2, IGFBP3, IGLL5, IHH, IKZF1, IKZF3, IL12RB1, IL17REL, IL19, IL1B, IL20RA, IL4R, INA, INHBB, INHBC, INHBE, INMT, INS-IGF2, INSC, INSM2, INSR, INSRR, INTU, IRAK3, IRF4, IRF5, IRF8, IRS4, IRX1, IRX2, IRX3, IRX4, IRX5, IRX6, ISL1, ISL2, ISLR2, ISM1, ITGA11, ITGA2, ITGA2B, ITGA3, ITGAM, ITGB2, ITIH2, ITIH5, ITPKA, ITPR3, ITPRID2, IZUMO1, JAK3, JAML, JPH1, JPH2, JPH3, JSRP1, JUN, JUP, KANK3, KANK4, KCNA1, KCNA5, KCNA7, KCNAB1, KCNC2, KCNE5, KCNF1, KCNG4, KCNH3, KCNH7, KCNIP3, KCNJ1, KCNJ12, KCNJ15, KCNJ5, KCNK10, KCNK12, KCNK13, KCNK15, KCNK16, KCNK17, KCNK3, KCNK4, KCNK5, KCNK9, KCNN1, KCNQ1, KCNS3, KCNT1, KCTD12, KCTD14, KCTD18, KCTD8, KDELR1, KDELR3, KDF1, KIAA0319, KIAA1217, KIAA1614, KIF12, KIF19, KIF5A, KIF6, KIRREL3, KISS1, KISS1R, KIT, KLF1, KLF12, KLHL26, KLHL29, KLHL35, KLHL40, KLK4, KLK9, KLRG2, KMT2C, KMT5B, KREMEN2, KRT28, KRT77, KRT83, KRT86, KRTAP10-2, KRTAP10-5, KRTAP10-6, KRTAP10-9, KRTAP16-1, KRTAP19-1, L1TD1, L3MBTL4, LACTBL1, LAMA3, LAMC3, LAMP3, LARGE2, LATS2, LBX1, LBX2, LCE3A, LCN12, LCN15, LDHB, LEF1, LEFTY1, LEMD1, LEPR, LGI3, LHX1, LHX3, LHX4, LHX5, LHX6, LHX8, LINGO1, LKAAEAR1, LMNTD2, LMX1A, LMX1B, LOX, LOXHD1, LOXL3, LPA, LPAR1, LRATD1, LRFN2, LRFN5, LRP1, LRP2, LRRC10B, LRRC26, LRRC32, LRRC55, LRRC56, LRRC71, LRRC8E, LRRN2, LRTM2, LSP1, LTBP1, LTBP4, LTK, LYG2, LYN, LYPD3, LYPD5, LYRM4, MAB21L4, MAFA, MAFB, MAG, MAK, MAL2, MAML3, MAN1A1, MAP2K3, MAP3K21, MAP3K7CL, MAPK14, MAPK15, MAS1, MAS1L, MAST1, MAST3, MAST4, MATK, MB, MBD6, MC1R, MCEMP1, MCF2L, MCHR2, MCIDAS, MCL1, MCOLN3, MCTP2, MDGA1, MECOM, MEOX2, MEP1A, MET, METRN, METTL1, MICA, MICB, MICU2, MIEN1, MKX, MLN, MLNR, MLPH, MMD2, MMEL1, MMP2, MMP25, MMP26, MMP28, MMP9, MNX1, MOGAT3, MOS, MOXD1, MPG, MPP2, MPZL2, MRAP2, MRGPRF, MRGPRG, MROH7, MRPL23, MRPS2, MS4A10, MS4A15, MS4A4E, MS4A5, MSGN1, MSLN, MSRB3, MT-ATP6, MT-ATP8, MT-CO1, MT-CO2, MT-CO3, MT-ND1, MT-ND2, MT-ND3, MT-ND4, MT-ND4L, MT-ND5, MT1A, MT1G, MT1H, MTNR1A, MTNR1B, MTUS1, MUC12, MUC2, MUC3A, MUC4, MUC5AC, MUC6, MUC8, MXRA8, MYBL1, MYBPC3, MYCN, MYL10, MYL3, MYL7, MYO1A, MYO1E, MYO3A, MYO5B, MYOD1, MYOM2, MYRF, MYT1L, MZB1, N4BP3, NAAA, NAALADL1, NAE1, NAGS, NAT16, NBAS, NBEA, NBPF1, NCCRP1, NCR2, NDEL1, NDRG4, NDST3, NDUFC2-KCTD14, NECAB1, NEFH, NELFE, NELL1, NEUROD2, NEUROD6, NEUROG1, NEUROG2, NEUROG3, NFE2L3, NGF, NGFR, NHLH2, NHLRC4, NHSL3, NINJ2, NIPAL2, NKAIN2, NKAIN4, NKPD1, NKX1-1, NKX1-2, NKX2-1, NKX2-2, NKX2-3, NKX2-4, NKX2-5, NKX2-6, NKX2-8, NKX3-1, NKX3-2, NKX6-1, NLRP6, NMD3, NME9, NMNAT2, NMU, NOD2, NOS1, NOTCH4, NOTO, NOTUM, NOXO1, NPAS1, NPAS2, NPAS4, NPBWR1, NPDC1, NPFF, NPFFR1, NPHP4, NPNT, NPPB, NPPC, NPR1, NPR3, NPTX1, NPTX2, NPW, NPY, NPY1R, NPY4R, NPY5R, NR1H2, NR2F2, NR5A1, NR5A2, NRG1, NRGN, NRIP3, NRN1, NRSN1, NRXN2, NTF3, NTN3, NTRK1, NTSR1, NTSR2, NUCB2, NUGGC, NUPR2, NWD2, NXNL1, NXPH2, NXPH4, OBP2A, OBSCN, OCA2, OCIAD1, OCLN, ODAD3, OLFM1, OLFM2, OLIG2, OLIG3, ONECUT1, ONECUT2, ONECUT3, OPA3, OPRD1, OPRK1, OR10A6, OR10C1, OR11A1, OR12D2, OR12D3, OR13C8, OR1F1, OR1J2, OR1L3, OR1N1, OR2D3, OR2H1, OR2H2, OR4C3, OR4C5, OR4D1, OR51Q1, OR56B1, OR5P3, OR5V1, OR6T1, OR8U1, OS9, OSBPL10, OSBPL5, OSR1, OSR2, OSTM1, OTOF, OTOG, OTOP2, OTOP3, OTP, OTX1, OTX2, OVOL1, OVOL2, OXER1, P2RX2, P2RY14, P2RY2, P2RY8, P4HA3, PACSIN1, PAEP, PAK6, PALM3, PANX1, PAPPA, PAPPA2, PAQR5, PAQR8, PAQR9, PARM1, PARP11, PATL2, PAX1, PAX2, PAX3, PAX4, PAX5, PAX7, PAX8, PAX9, PBX1, PCDH1, PCDH10, PCDH17, PCDH8, PCGF1, PCLO, PCOLCE2, PCP4, PCSK4, PCSK5, PDCD6, PDE10A, PDE1B, PDE1C, PDE2A, PDE3A, PDE4A, PDE4C, PDE4DIP, PDE5A, PDE6B, PDGFA, PDGFRA, PDLIM2, PDP1, PDX1, PEAR1, PEBP4, PENK, PERP, PEX10, PEX16, PEX5L, PFN3, PGAP4, PGLYRP1, PGR, PHACTR1, PHLDA1, PHLDA2, PHOSPHO1, PHOX2A, PHOX2B, PIANP, PIERCE1, PIEZO2, PIGQ, PIK3C2G, PIK3CD, PIP4K2C, PIP5K1B, PIPOX, PITPNM3, PITX1, PITX2, PITX3, PIWIL4, PKIB, PKM, PLA2G7, PLAAT5, PLAG1, PLAGL1, PLCB2, PLCG2, PLCH2, PLCZ1, PLD5, PLEK2, PLEKHA4, PLEKHA6, PLEKHA7, PLEKHD1, PLEKHG3, PLEKHG5, PLEKHG6, PLEKHN1, PLK5, PLPP2, PLPP4, PLXNA4, PNPLA1, PNPLA5, PODNL1, POGLUT3, POM121L2, POMC, POPDC3, POU2AF1, POU2AF3, POU2F3, POU3F1, POU3F2, POU4F1, POU4F2, POU4F3, PPARG, PPL, PPM1N, PPP1R17, PPP1R1B, PPP1R3G, PPP2R2C, PPP2R5B, PPP3R2, PRAC1, PRDM12, PRDM13, PRDM14, PRDM16, PRDM6, PRDM8, PRG4, PRIM2, PRKCB, PRKCH, PRKCZ, PRKG1, PRKG2, PRLH, PRLHR, PRM3, PRMT8, PROB1, PROC, PROCA1, PRODH2, PROK2, PROKR1, PROKR2, PROSER2, PRPSAP1, PRR18, PRR35, PRR5, PRR5-ARHGAP8, PRRT4, PRRX2, PRSS12, PRSS16, PRSS21, PRSS22, PRSS33, PRSS38, PRSS56, PRTN3, PSMD11, PSTPIP2, PTCRA, PTF1A, PTGDR, PTGDS, PTGER2, PTGER3, PTGES2, PTGR1, PTGS1, PTH2, PTH2R, PTHLH, PTPN3, PTPN5, PTPRN2, PTPRS, PTPRT, PVALB, PXDN, PYCR1, PYDC1, PYY, R3HDM2, R3HDM4, R3HDML, RAB11FIP5, RAB37, RAB44, RAD51AP2, RALYL, RAP1GAP2, RASAL3, RASD2, RASEF, RASGEF1A, RASGRF1, RASGRP2, RASL10A, RASL10B, RASSF7, RAX, RB1CC1, RBFOX1, RBFOX3, RBM20, RBM24, RBM27, RBPMS, RCAN2, RDH13, RDH8, REEP6, RET, RFT1, RFX6, RGL3, RGS14, RGS19, RGS20, RGS3, RHBDF1, RHBG, RHCG, RHOD, RIMKLA, RIMS2, RIPK4, RIPOR2, RMI2, RNF183, RNF207, RNF212, RNF220, RNF223, RNF224, RNF39, RNF6, ROBO1, ROBO3, ROR2, RP1L1, RPH3A, RPH3AL, RPL22, RPL23A, RPP25, RPRML, RRAD, RREB1, RSPO1, RSPO3, RSPO4, RSRC1, RTBDN, RTN2, RTN4RL1, RTN4RL2, RUNDC3B, RUNX1, RUNX2, RUNX3, RXFP3, RXRG, RYR2, RYR3, S100A4, S100A5, S100A6, S100A9, S1PR5, SACK1H, SAMD11, SAMD14, SAMD3, SARDH, SATB2, SAYSD1, SBK2, SBSPON, SCAMP5, SCGB1C1, SCGB3A1, SCGN, SCIN, SCN4B, SCN5A, SCNN1B, SCNN1G, SCOC, SCRT1, SCTR, SCUBE1, SCYL3, SDAD1, SDK1, SDK2, SEC14L5, SEC61G, SECTM1, SEMA4A, SENP5, SEPTIN4, SERINC2, SERPINA12, SERPINB1, SERPINB9, SERPING1, SERTAD4, SETD1A, SEZ6, SFMBT2, SFRP1, SFRP2, SFRP4, SFRP5, SFTPB, SFTPC, SGCZ, SH2D2A, SH2D3C, SH2D4A, SHANK1, SHANK2, SHANK3, SHE, SHH, SHISA2, SHISA3, SHISA6, SHISA7, SHISA8, SHISA9, SHMT2, SHOX, SHOX2, SHROOM3, SIDT1, SIGIRR, SIGLEC15, SIM1, SIM2, SIRPG, SIX2, SIX3, SIX6, SKAP1, SKAP2, SKOR1, SKOR2, SLA, SLC12A1, SLC12A5, SLC12A8, SLC13A2, SLC15A1, SLC15A3, SLC16A10, SLC16A11, SLC16A12, SLC16A3, SLC17A1, SLC17A2, SLC17A3, SLC17A4, SLC18A2, SLC18A3, SLC19A2, SLC22A10, SLC22A12, SLC22A2, SLC22A23, SLC22A31, SLC22A8, SLC24A2, SLC25A10, SLC25A23, SLC25A27, SLC26A4, SLC26A5, SLC26A7, SLC26A8, SLC27A2, SLC2A4, SLC30A2, SLC30A3, SLC31A2, SLC32A1, SLC34A1, SLC34A3, SLC35F3, SLC36A2, SLC38A11, SLC38A4, SLC40A1, SLC41A2, SLC45A2, SLC46A2, SLC4A11, SLC4A7, SLC5A1, SLC5A5, SLC5A7, SLC6A1, SLC6A12, SLC6A15, SLC6A17, SLC6A18, SLC6A19, SLC6A2, SLC6A20, SLC6A3, SLC6A4, SLC6A5, SLC7A10, SLC7A13, SLC8A2, SLC9A2, SLC9A3, SLCO1B1, SLCO2B1, SLCO4A1, SLFN11, SLFN12L, SLFN13, SLIT1, SLIT2, SLIT3, SMARCA5, SMC6, SMIM12, SMIM43, SMOC2, SMTNL2, SMUG1, SNAI3, SNAP91, SNAPC2, SNCA, SNED1, SNRNP48, SNTG2, SNX16, SOHLH1, SORCS1, SORCS2, SOWAHB, SOX11, SOX17, SOX18, SOX3, SOX7, SP5, SP6, SP8, SP9, SPACA9, SPAG6, SPATA13, SPEF1, SPEG, SPHK1, SPI1, SPIDR, SPINT1, SPMAP2, SPNS2, SPOCK3, SPRN, SRCIN1, SRL, SRP68, SRRM4, SSPN, SSR1, SSTR1, SSTR3, SSTR4, SSTR5, SSUH2, ST14, ST18, ST3GAL1, ST3GAL4, ST6GALNAC2, STAC2, STAC3, STAT4, STK3, STK32B, STOM, STOML3, STPG3, STUM, STX16, STXBP5L, SUDS3, SUPT4H1, SV2B, SV2C, SVEP1, SYCE1L, SYCN, SYCP2L, SYK, SYNGR3, SYNPO2, SYNPR, SYT10, SYT13, SYT14, SYT15, SYT2, SYT7, TAC1, TACR3, TAFA1, TAFA4, TAL1, TAOK3, TAP2, TAS1R3, TASOR2, TBC1D16, TBC1D24, TBC1D30, TBX1, TBX10, TBX15, TBX18, TBX2, TBX20, TBX21, TBX3, TBX4, TBX5, TBXA2R, TBXT, TCEA2, TCERG1L, TCF21, TCF24, TCHH, TDRD10, TDRD5, TDRD6, TEAD3, TEAD4, TENM3, TENM4, TERT, TES, TESC, TEX55, TFAP2A, TFAP2B, TFAP2C, TFAP2E, TGFA, TGFB1, TGFBR3L, TH, THBD, THSD4, THSD7B, TIGAR, TLL2, TLX1, TLX2, TLX3, TM6SF1, TMC5, TMC6, TMC8, TMCO1, TMEM121B, TMEM130, TMEM132B, TMEM14B, TMEM151A, TMEM151B, TMEM171, TMEM200B, TMEM204, TMEM216, TMEM217, TMEM220, TMEM222, TMEM229A, TMEM233, TMEM255B, TMEM40, TMEM52, TMEM59L, TMEM61, TMEM64, TMEM74B, TMEM91, TMEM92, TMPRSS13, TMPRSS2, TMSB10, TNFRSF10A, TNFRSF10C, TNFRSF11A, TNFRSF25, TNFRSF8, TNFSF11, TNFSF15, TNFSF9, TNK1, TNS1, TNXB, TP53I11, TP53TG3C, TP73, TPBG, TPBGL, TPO, TPT1, TPTE, TRABD2A, TRABD2B, TRAPPC5, TREM2, TREML1, TREML4, TRHDE, TRIM22, TRIM36, TRIM38, TRIM5, TRIM58, TRIM67, TRIM7, TRIM72, TRPC6, TRPM2, TRPM3, TRPM5, TRPM6, TRPM8, TRPV6, TSBP1, TSFM, TSHZ2, TSLP, TSPAN18, TSPAN31, TSPAN33, TSPAN9, TSPEAR, TSPO2, TSPOAP1, TTBK1, TTC22, TTC34, TTC6, TTF1, TTLL7, TUBA4A, TUBB3, TULP1, TWIST1, TWIST2, TXNDC5, U2SURP, UBAC1, UBD, UCN, UCP1, ULBP1, UNC5A, UNC5C, UNC5CL, UNCX, UQCC4, URAD, UROC1, USH1G, USHBP1, USP53, UTF1, UTS2R, VAX1, VEGFA, VENTX, VGF, VGLL2, VIM, VPREB1, VPS50, VSNL1, VSTM2A, VSTM2B, VSTM2L, VSTM5, VSX1, VSX2, VWA2, VWA5B2, VWC2, VWCE, WDR41, WHRN, WIF1, WIPF3, WNK2, WNK4, WNT1, WNT10A, WNT10B, WNT11, WNT16, WNT3, WNT3A, WNT6, WNT7A, WNT7B, WNT9A, WRAP73, WT1, XKR7, XRCC1, YAP1, YBX2, YIF1A, YTHDF1, ZACN, ZDBF2, ZDHHC11, ZDHHC11B, ZDHHC22, ZFPM2, ZIC2, ZIC5, ZKSCAN3, ZMAT4, ZNF311, ZNF322, ZNF385A, ZNF385C, ZNF391, ZNF423, ZNF511, ZNF512B, ZNF518B, ZNF595, ZNF618, ZNF730, ZNF804B, ZNF860, ZNF862, ZNRF4, ZPBP2, ZSCAN10
Column: NIHMS1535503-supplement-3.xlsx-SAT1_2_0x-EZH2_genes
Caption: the SAT1 genes (≥2 change) were identified to have FOXM1 binding (Figure 3E, and **Supplementary Table 2**)

Genes (59): ARHGAP11A, ARHGAP11B, ASPM, ATAD2, AURKA, AURKB, CCNB1, CCNB2, CDC20, CDCA2, CDCA8, CDKN3, CENPA, CENPF, CEP55, CIT, CKAP2, DEPDC1, DLGAP5, ECT2, GAS2L3, GPSM2, HJURP, HMMR, INCENP, KIF11, KIF14, KIF18A, KIF18B, KIF20A, KIF20B, KIF23, KIF2C, KIFC1, KPNA2, LMNB1, LMNB2, MIS18BP1, MKI67, NCAPD2, NCAPH, NEK2, NUF2, NUSAP1, PLK1, PRC1, PTTG1, RACGAP1, RFWD3, SACK1D, SGO1, SKA2, SNX5, SVIL, TMPO, TOP2A, TPX2, TTK, UBE2C
Column: NIHMS1535503-supplement-3.xlsx-SAT1_2_0x-SAT1_and_FOXM1_genes
Caption: the SAT1 genes (≥2 change) were identified to have FOXM1 binding (Figure 3E, and **Supplementary Table 2**)

Genes (17): ABCC3, BMP1, C1S, C3, CDCA7, ELAPOR1, GABRA2, GEN1, GXYLT2, ITGA11, LOXL3, OS9, PAK6, RASEF, RSPO3, TGFA, TSHZ2
Column: NIHMS1535503-supplement-3.xlsx-SAT1_2_0x-SAT1_EZH2_genes
Caption: the SAT1 genes (≥2 change) were identified to have FOXM1 binding (Figure 3E, and **Supplementary Table 2**)

Genes (5): CCNF, CCNG2, GRK6, HYLS1, MAFB
Column: NIHMS1535503-supplement-3.xlsx-SAT1_2_0x-FOXM1_and_EZH2_genes
Caption: the SAT1 genes (≥2 change) were identified to have FOXM1 binding (Figure 3E, and **Supplementary Table 2**)

Genes (144): ABCC3, AKR1B15, ANGPTL4, ANLN, ARHGAP11A, ARHGAP11B, ARRDC4, ASPM, ATAD2, AURKA, BRCA1, BUB1, C3, CADPS, CCDC15, CCN4, CCNB1, CCNB2, CDC20, CDC25C, CDCA7, CDCA8, CENPA, CENPE, CENPF, CENPI, CENPN, CENPO, CEP128, CEP55, CFI, CHI3L1, CIP2A, CKS1B, CKS2, CLIP3, COL1A2, CPA4, DBF4, DDX39A, DGKH, DIAPH3, DLGAP5, DPP4, ECT2, ELAPOR1, EPHA3, FAIM2, FANCD2, FANCI, FOXM1, GABRA2, GAS2L3, GEN1, GINS4, GPSM2, GRIA3, GXYLT2, H3C12, H3C15, H3C2, H4C13, HELLS, HJURP, HMGB3, HMMR, INKA2, ITGA11, KCNE4, KIF11, KIF14, KIF18A, KIF20A, KIF20B, KIF23, KIF2C, KIF4A, KNL1, LAMA4, LAMB2, LIN7C, LMNB1, LOXL1, LOXL3, MAP3K3, MCM3, MCM5, MELK, MFAP4, MGP, MILR1, MKI67, MTFR2, MYL9, NCAPG, NCAPH, NDC80, NEK2, NUF2, PAMR1, PBK, PCDHGC5, PCLAF, PDIA5, PLBD2, PLK1, POLA1, POLQ, PRC1, PRR11, PRSS23, RACGAP1, RFC3, RFC5, RFWD3, RNF112, RSPO3, SASS6, SBNO1, SGO1, SKA1, SNAP25, SNRNP27, SRPK1, STIL, STMN1, SYNE2, SYTL2, TDO2, TFAM, TGFA, TGFB3, TGM2, TICRR, TMEM87B, TNFRSF11B, TNFRSF21, TNFSF14, TPX2, TTK, USP12, WDR76, ZWILCH, ZWINT
Column: NIHMS1535503-supplement-2.xlsx-culled_sat11_gene_list_2_5x-Gene_Symbol
Caption: of ≤0.07, 169 genes were differentially expressed between control and the shRNA cell lines (**Supplementary Table 1**)

Genes (293): ABCC3, AFG2A, AKR1B15, ANGPTL4, ANLN, ANXA6, ARHGAP11A, ARHGAP11B, ARRDC4, ASPM, ATAD2, ATAD5, AURKA, AURKB, B3GALT1, BID, BIRC5, BMP1, BMPER, BORA, BRCA1, BUB1, C1R, C1S, C3, CADPS, CCDC15, CCDC18, CCN4, CCNB1, CCNB2, CDC20, CDC25C, CDCA2, CDCA3, CDCA7, CDCA8, CDKN3, CENPA, CENPE, CENPF, CENPI, CENPK, CENPN, CENPO, CENPW, CEP128, CEP152, CEP55, CFI, CHI3L1, CHI3L2, CHURC1, CIP2A, CIT, CKAP2, CKS1B, CKS2, CLIP3, CLSTN1, CLU, CNTF, COL1A2, CPA4, CPAP, CPQ, CRY1, CTSO, DBF4, DBF4B, DDIAS, DDX39A, DENND6A, DEPDC1, DGKH, DIAPH1, DIAPH3, DLGAP5, DNAAF19, DPP4, ECT2, ELAPOR1, ENPP5, EPHA3, EZH2, EZR, FAIM2, FAM20C, FANCA, FANCB, FANCD2, FANCI, FBXO43, FEN1, FLVCR2, FN1, FOXM1, GABRA2, GAS2L3, GBP2, GEN1, GINS4, GPSM2, GRIA3, GTSE1, GXYLT2, H2AC21, H2AC4, H3C11, H3C12, H3C13, H3C15, H3C2, H4C13, H4C4, HASPIN, HELLS, HEXIM1, HJURP, HMGB3, HMMR, HTR2A, IDH1, IFITM2, IFITM3, INCENP, INKA2, ITGA11, ITPR1, KCNE4, KIAA1549L, KIF11, KIF14, KIF15, KIF18A, KIF18B, KIF20A, KIF20B, KIF22, KIF23, KIF2C, KIF4A, KIFC1, KLRC2, KLRC3, KLRC4-KLRK1, KNL1, KNSTRN, KNTC1, KPNA2, LAMA4, LAMB2, LGALS3BP, LIN7C, LMNB1, LMNB2, LOXL1, LOXL3, MAGED1, MAGED2, MAP2, MAP3K3, MAPK10, MCM2, MCM3, MCM5, MCM6, MCM7, MCM8, MELK, MFAP4, MGP, MILR1, MIS18A, MIS18BP1, MKI67, MND1, MTFR2, MYBL2, MYL9, NCAPD2, NCAPG, NCAPH, NDC1, NDC80, NEIL3, NEK2, NSD2, NUF2, NUSAP1, OGFRL1, OS9, OTUD4, PAK6, PAMR1, PARPBP, PBK, PBX3, PCDHGA10, PCDHGC5, PCLAF, PDIA5, PLBD2, PLK1, PLK4, PLXDC1, PLXNB2, PM20D2, POLA1, POLE, POLQ, PPARGC1A, PRC1, PROS1, PRR11, PRR5L, PRSS23, PTBP1, PTBP3, PTTG1, RAB3D, RACGAP1, RAD18, RASEF, RECK, RFC3, RFC4, RFC5, RFWD3, RIMS3, RNASEH2A, RNF112, RRAGA, RRAS, RSKR, RSPO3, SACK1D, SAMD9L, SASS6, SBNO1, SERPINH1, SERTAD2, SGO1, SKA1, SKA2, SKA3, SLC25A32, SLC35B4, SLC7A5, SLC9A9, SMC1A, SMC4, SNAP25, SNRNP27, SNX5, SPRY3, SRPK1, SSBP2, STIL, STMN1, SVIL, SYNE2, SYTL2, TCF19, TDO2, TFAM, TGFA, TGFB2, TGFB3, TGM2, TICRR, TIMP4, TMEM255A, TMEM87B, TMPO, TNFRSF11B, TNFRSF21, TNFSF14, TOP2A, TOPBP1, TPCN1, TPX2, TRIB2, TSHZ2, TTK, TYMS, UBE2C, USP1, USP12, WDR62, WDR76, ZWILCH, ZWINT
Column: NIHMS1535503-supplement-2.xlsx-culled_sat1_gene_list_2_0x-Gene_Symbol
Caption: of ≤0.07, 169 genes were differentially expressed between control and the shRNA cell lines (**Supplementary Table 1**)

Paper: PMC6786946
